Paper: PMC11291271
Source: Rummagene, which extracts columns of genes from supplementary tables. Genes are given as human symbols even where the study used another organism, and not in the table's order.

Column: jci-134-173602-s160.pdf-1-Unnamed_1
Genes (22): CCL5 CD8A CSK CXCR4 EIF2AK1 EIF2B2 EIF2S2 GZMB IKZF3 IRAK4 KIR2DL3 KIR2DL4 LAT PLCB2 SLC1A5 SLC35A5 SLC39A6 SLC50A1 TGFBR1 TNFSF14 TSC1 VAV3

Column: jci-134-173602-s162.xlsx-Fig_S3E-Unnamed_1; jci-134-173602-s162.xlsx-Fig_S3F-Unnamed_1
Genes (7): B3GAT1 CD226 CD69 KLRC1 KLRC2 NCR3 TNFSF10
